Paper: PMC9483752
Source: Rummagene, which extracts columns of genes from supplementary tables. Genes are given as human symbols even where the study used another organism, and not in the table's order.

Column: sj-docx-1-epi-10.1177_15357597221098821.docx-3-Gene
Caption: Supplemental Material, sj-docx-1-epi-10.1177_15357597221098821 - Diagnostic Yield and Treatment Changes After Genetic Testing of Adults With Epilepsy  Click here for additional data file
Genes (6): ARX, ATP1A2, ATP1A3, ATP6AP2, CDKL5, CHD2

Column: sj-docx-1-epi-10.1177_15357597221098821.docx-5-DEPDC5
Caption: Supplemental Material, sj-docx-1-epi-10.1177_15357597221098821 - Diagnostic Yield and Treatment Changes After Genetic Testing of Adults With Epilepsy  Click here for additional data file
Genes (10): DEPDC5, DNAJC5, EEF1A2, EPM2A, FLNA, FOXG1, GABRA1, GABRB2, GABRB3, GLRA1

Column: sj-docx-1-epi-10.1177_15357597221098821.docx-6-GRIN1
Caption: Supplemental Material, sj-docx-1-epi-10.1177_15357597221098821 - Diagnostic Yield and Treatment Changes After Genetic Testing of Adults With Epilepsy  Click here for additional data file
Genes (8): GRIN2A, GRIN2B, HNRNPU, IQSEC2, KCNA2, KCNC1, KCNH2, KCNQ2

Column: sj-docx-1-epi-10.1177_15357597221098821.docx-8-MECP2
Caption: Supplemental Material, sj-docx-1-epi-10.1177_15357597221098821 - Diagnostic Yield and Treatment Changes After Genetic Testing of Adults With Epilepsy  Click here for additional data file
Genes (6): MEF2C, NEXMIF, NHLRC1, NPRL3, PACS1, PCDH19

Column: sj-docx-1-epi-10.1177_15357597221098821.docx-12-SLC2A1
Caption: Supplemental Material, sj-docx-1-epi-10.1177_15357597221098821 - Diagnostic Yield and Treatment Changes After Genetic Testing of Adults With Epilepsy  Click here for additional data file
Genes (6): AFG2A, SLC6A1, SLC6A8, SMC1A, STX1B, STXBP1

Column: sj-docx-1-epi-10.1177_15357597221098821.docx-13-SYNGAP_1
Caption: Supplemental Material, sj-docx-1-epi-10.1177_15357597221098821 - Diagnostic Yield and Treatment Changes After Genetic Testing of Adults With Epilepsy  Click here for additional data file
Genes (5): TBC1D24, TCF4, TSC1, TSC2, UBE3A
